Source: Rummagene, which extracts columns of genes from supplementary tables. Genes are given as human symbols even where the study used another organism, and not in the table's order.

Genes (8): RPS15 RPS16 RPS17 RPS18 RPS19 RPS20 RPS21 RPS23
Column: CD011504.pdf-184-S14

Genes (8): FAU HTR1E RPS24 RPS25 RPS26 RPS27 RPS28 RPS29
Column: CD011504.pdf-185-Continued

Genes (12): FAU HTR1E RPS19 RPS20 RPS21 RPS23 RPS24 RPS25 RPS26 RPS27 RPS28 RPS29
Column: CD011504.pdf-189-Continued

Genes (6): RPS18 RPS19 RPS20 RPS21 RPS23 RPS24
Column: CD011504.pdf-190-Continued

Genes (9): RPS15 RPS16 RPS17 RPS18 RPS19 RPS20 RPS21 RPS23 RPS24
Column: CD011504.pdf-192-Continued

Paper: PMC8890130
